Gene lists read by software from the paper's tables and supplementary files (Rummagene). Names were converted to human gene symbols, whatever the organism studied; row order is not kept.

Genes (12): ANGPTL3, ANGPTL4, ANGPTL8, APOB, CD36, FASN, GAPDH, HMGCR, LDLR, MTTP, RPLP0, SREBF2
Column: ADVS-12-2412677-s001.xlsx-Human_qPCR_Primers-Gene

Paper: PMC12079391
